Source: Rummagene, which extracts columns of genes from supplementary tables. Genes are given as human symbols even where the study used another organism, and not in the table's order.

Genes (23): AUTS2, CHD2, CNTNAP2, CTNNA3, CYP1A1, DOCK8, EXOC3, HNRNPD, LAT, MBD5, NLGN4X, PAK2, SEMA7A, SEZ6L2, SHANK2, SHANK3, SLC6A1, TAOK2, TCF4, TOP3B, TPO, TSHZ1, TUBGCP5
Column: 12920_2026_2424_MOESM1_ESM.docx-0-Candidate_genes_in_CNV

Genes (18): ATP10A, CHL1, CNTN4, CYFIP1, DOCK8, GABRB3, GRIK2, GRIN2A, HUWE1, LAT, POMT1, POU3F3, SHOX, SNRPN, SNTG2, TBX1, UBE3A, USP7
Column: 12920_2026_2424_MOESM1_ESM.docx-1-Candidate_genes_in_CNV

Genes (343): ABCC6, ABCE1, ADCY7, ADNP, AHDC1, AKNA, ALX4, AMIGO1, ANK2, ANKRD11, ANKRD27, ANP32A, AP2S1, APBA2, APBB1, ARAP1, ARF3, ARID1B, ASH1L, ASTN2, ASXL3, ATP10A, ATP2B2, ATXN1, AUTS2, BCAS3, BCL11A, BLK, BPTF, BRSK2, CACNA1A, CACNA1C, CACNA1D, CACNA1E, CACNA1G, CACNA1H, CACNA2D3, CACNG2, CAMK2A, CAMTA2, CAPRIN1, CASP5, CASZ1, CCDC40, CD2BP2, CDH8, CDK13, CDKL5, CDKN2A, CELF4, CELSR3, CHD1, CHD2, CHD7, CHD8, CHRNA4, CHRNA7, CIPC, CLCN2, CNOT3, CNTN4, CNTNAP2, COL6A2, CORO1A, CORO2B, CPSF7, CREBBP, CSMD2, CSNK1E, CSNK2A1, CTCF, CTNNB1, CUL3, CUX1, DCHS2, DDX53, DEAF1, DIP2A, DISC1, DLG4, DMPK, DMWD, DNAH14, DNMT3A, DOC2A, DPP6, DPYD, DPYSL2, DSCAM, DYNC1H1, DYRK1A, DZANK1, EBF3, EEF1A2, EFCAB12, EHMT1, EIF3G, EIF3H, EIF4E, ELAVL3, ENC1, EPOR, ERI1, FBN1, FOXP1, FOXP2, FUBP3, G3BP1, GABRA1, GABRB2, GABRB3, GABRG1, GABRR2, GFAP, GIGYF1, GMIP, GML, GNAI1, GPR179, GRIA2, GRIN2B, GTF2I, HAX1, HCN1, HCN2, HCN4, HDLBP, HECTD4, HIRIP3, HMGXB4, HNRNPD, HNRNPUL2, HYDIN, INTS1, IRF2BPL, ITGB4, IWS1, KAZN, KCNB1, KCNH2, KCNMA1, KCNQ2, KCNQ3, KCNQ4, KCNT1, KCTD9, KDM5B, KDM6A, KDM6B, KIAA0232, KIF5C, KLF13, KLHL20, KMT2A, KMT2C, KMT2E, KMT5B, LAMB1, LARS2, LAT, LDB1, LRFN1, LRRC4C, MAGEL2, MANBA, MAP1A, MAPK3, MARK2, MAZ, MBD5, MBD6, MCPH1, MECP2, MED13, MED13L, MEF2C, MEIS2, MIB1, MITF, MKX, MMACHC, MSL2, MT-CO3, MT-ND2, MTUS1, MVP, MYH14, MYT1L, NAA15, NACC1, NCOA1, NEDD4, NEK1, NEUROG1, NF1, NFKB1, NIPBL, NKX2-2, NLGN1, NLGN3, NR2F1, NR3C2, NR4A2, NRG2, NRXN1, NRXN3, NSD1, NSMCE3, NUP155, OBSCN, OCA2, P2RX7, PAPOLG, PAX5, PBX1, PDZD4, PGAP6, PHF12, PHF2, PHF21A, PHF3, PIEZO1, PIK3R2, PINX1, PLXNB1, POGZ, POLA2, POLR3G, PPP1R16B, PPP1R9B, PPP2R5D, PPP5C, PRKG2, PRR12, PRR14L, PRSS12, PSMD11, PSMD6, PTCHD1, PTEN, PTK7, PTPN11, PTPRE, QRICH1, RAI1, RASGRP1, RBM27, RELN, RFX3, RNF114, RNH1, RORB, RUFY1, RUNX1T1, RYR2, RYR3, SATB1, SATB2, SCG5, SCN10A, SCN1A, SCN1B, SCN2A, SCN3A, SCN7A, SCN8A, SCN9A, SETD1A, SETD5, SEZ6L2, SFMBT2, SHANK1, SHANK2, SHANK3, SHARPIN, SIN3A, SKI, SLC35A2, SLC43A2, SLC6A1, SMARCC2, SMTNL1, SNF8, SNRPN, SORD, SOX5, SPAST, SPATA2, SPN, SPRY2, SRCAP, SRPRA, STXBP1, SYNCRIP, SYNGAP1, SYNM, SYT1, TAF6, TANC2, TAOK1, TBCEL, TBL1XR1, TBR1, TCF20, TCF4, TCF7L2, TEK, TELO2, TERF2, TFPT, TJP1, TLE3, TLK2, TM9SF4, TMEM214, TMEM232, TNPO3, TRAF7, TRANK1, TRIM23, TRIP12, TRPM1, TSC1, TSC2, TSHZ1, TTC19, TTC21A, UBAC1, UBE3A, UBR1, UNC13A, UNC79, USP7, VAMP2, VEZF1, VPS13B, WAC, WDFY3, ZBTB21, ZMYM2, ZMYND8, ZNF292, ZNF816
Column: 12920_2026_2424_MOESM1_ESM.docx-2-Gene

Paper: PMC13632274
